Source: Rummagene, which extracts columns of genes from supplementary tables. Genes are given as human symbols even where the study used another organism, and not in the table's order.

Genes (13): HSP90B1 TIMP3 CDKN1A ALDH2 CSRNP1 HSP90AB1 APOL3 ID1 FKBP1A SRSF5 RGCC AGER OCIAD2
Column: 41540_2025_614_MOESM1_ESM.pdf-512-Unnamed_2

Genes (20): PPEF1 RTN4R TMEM268 RTBDN NPRL3 TBCC CLUL1 KCTD4 SERAC1 DIAPH1 MTX1 TOR1B SND1 PANX2 CD55 B3GNT2 TMEM171 C19orf12 ADCK1 PKD1
Column: 41540_2025_614_MOESM1_ESM.pdf-512-Unnamed_6

Paper: PMC12700939
